Paper: PMC6892828
Source: Rummagene, which extracts columns of genes from supplementary tables. Genes are given as human symbols even where the study used another organism, and not in the table's order.

Column: fgene-10-01190.nxml--Candidate_Genes
Caption: putative selection signatures and found 11 and 5 genes for Begait and Abergelle goats (**Table 3**)  top overlapped selection regions identified via ZFST and ZHP in Begait and Abergelle goat populations associated with important traitsSCN9ACPB1UGT2A2CAMK2DKANK4RSPH6ANINCAB39LSLAIN1TMEM117PNPT1NEK1PPP4R3BPPP1R1AGIGYF2PFKPABCA13
Genes (17): ABCA13, CAB39L, CAMK2D, CPB1, GIGYF2, KANK4, NEK1, NIN, PFKP, PNPT1, PPP1R1A, PPP4R3B, RSPH6A, SCN9A, SLAIN1, TMEM117, UGT2A2
